Gene lists read by software from the paper's tables and supplementary files (Rummagene). Names were converted to human gene symbols, whatever the organism studied; row order is not kept.

Genes (5): FN1, ITGAV, ITGB1, ITGB6, ITGB8
Column: ERC-25-0101.nxml-Table_1-Nodal_status

Paper: PMC12150248
